Paper: PMC5935119
Source: Rummagene, which extracts columns of genes from supplementary tables. Genes are given as human symbols even where the study used another organism, and not in the table's order.

Column: v1.xml-Table_1-Gene
Genes (9): ANGPTL4, APOA5, APOC3, ASGR1, LDLR, LPA, LPL, NPC1L1, PCSK9
